Paper: PMC3208544
Gene lists read by software from the paper's tables and supplementary files (Rummagene). Names were converted to human gene symbols, whatever the organism studied; row order is not kept.

Column: pone.0026644.pdf-1-Unnamed_2
Genes (6): TSHZ1, ITGA2B, GCG, GUCY2C, AGA, GGT1
